Paper: PMC9759758 (part 2 of 2)
Gene lists read by software from the paper's tables and supplementary files (Rummagene). Names were converted to human gene symbols, whatever the organism studied; row order is not kept.

Column: CAC2-42-1407-s002.xlsx-Supplementary_Table_4-Supplementary_Table_4_Differentially_expressed_genes_of_T_and_NK_subclusters; CAC2-42-1407-s002.xlsx-Supplementary_Table_4-Unnamed_7
Caption: columnar cell markers MUC5AC and MUC5B (Figure 1A, B, Supplementary Figure S2A, Supplementary Table **S1**)  Supporting Information  Click here for additional data file
Genes (1369): AAK1, ABI3, ABRACL, ACAT2, ACOT7, ACP1, ACSL4, ACTB, ACTG1, ACTN4, ACTR3, ACYP1, ADGRE5, ADGRG3, AFAP1L2, AGFG1, AHNAK, AHSA1, AKAP5, AKR1B1, ALOX5AP, ALYREF, ANAPC11, ANKRD11, ANKRD12, ANKRD44, ANP32A, ANP32B, ANP32E, ANXA1, ANXA2, ANXA5, ANXA7, AP1M1, AP2M1, AP2S1, APLP2, APOBEC3G, AQP3, AREG, ARF6, ARHGAP11A, ARHGAP9, ARHGEF3, ARID5B, ARL4A, ARL4C, ARL6IP1, ARL6IP5, ARL6IP6, ARPC1B, ARPC2, ARPC3, ARPC5, ARPC5L, ASF1B, ASPM, ATAD2, ATAD5, ATF7IP, ATM, ATOX1, ATP13A3, ATP2B4, ATP5F1A, ATP5F1B, ATP5F1C, ATP5F1D, ATP5MC1, ATP5MC2, ATP5MC3, ATP5MF, ATP5MG, ATP5MJ, ATP5PF, ATP5PO, ATP8B4, ATXN10, ATXN7, AURKA, AURKB, B3GNT7, B4GALT1, BANF1, BARD1, BATF, BAX, BAZ1B, BBLN, BCL11B, BCL2L1, BCL3, BHLHE40, BIRC3, BIRC5, BLM, BLOC1S1, BOLA3, BRCA1, BRCA2, BRD7, BRK1, BST2, BTF3, BTG1, BTG2, BTG3, BUB1, BUB1B, BUB3, BUD31, BZW1, C12orf57, C12orf75, C1orf35, C1orf56, C21orf58, CACYBP, CALM1, CALM2, CALM3, CALR, CANX, CAP1, CAPG, CAPZA1, CAPZB, CARD16, CARHSP1, CASP1, CASP2, CASP8AP2, CAST, CBX1, CBX3, CBX5, CCDC167, CCDC34, CCL20, CCL3, CCL4, CCL5, CCNA2, CCNB1, CCNB2, CCND2, CCND3, CCNE2, CCNG2, CCNI, CCP110, CCR6, CCR7, CCT2, CCT3, CCT4, CCT5, CCT6A, CD164, CD2, CD247, CD27, CD28, CD300A, CD37, CD3D, CD3E, CD3G, CD4, CD40LG, CD44, CD48, CD52, CD59, CD6, CD63, CD69, CD7, CD74, CD79B, CD81, CD82, CD84, CD8A, CD8B, CD9, CD96, CD99, CDC20, CDC25B, CDC42SE1, CDC6, CDCA2, CDCA4, CDCA5, CDCA7, CDCA8, CDK1, CDK4, CDK5RAP2, CDK6, CDKN3, CDT1, CDV3, CEBPB, CEBPD, CELF2, CEMIP2, CENPE, CENPF, CENPH, CENPK, CENPM, CENPN, CENPQ, CENPU, CENPW, CEP295, CEP55, CEP57, CFL1, CFLAR, CHAF1A, CHCHD2, CHD3, CHD9, CHEK1, CHST12, CIAO2A, CIP2A, CIRBP, CISD2, CKAP2, CKAP2L, CKAP5, CKLF, CKS1B, CKS2, CLDND1, CLEC2B, CLEC2D, CLIC1, CLSPN, CLTA, CMC1, CMIP, CMTM6, CNTRL, COMMD7, COPRS, CORO1A, CORO1B, COTL1, COX17, COX4I1, COX5A, COX5B, COX6B1, COX6C, COX7A2, COX7A2L, COX7C, COX8A, COXFA4, COXFA4L3, CPAP, CPEB4, CREBRF, CREM, CRIP1, CRTAM, CSF1, CSRNP1, CST7, CSTA, CSTB, CTCF, CTLA4, CTNNB1, CTSA, CTSC, CTSD, CTSW, CTSZ, CUTA, CXCL13, CXCL8, CXCR3, CXCR4, CXCR6, CXXC5, CYB5B, CYFIP2, CYP51A1, DBF4, DBI, DCK, DCTN3, DCTPP1, DCXR, DDIT4, DDT, DDX24, DDX39A, DDX5, DEK, DHFR, DIAPH3, DLGAP5, DNAJA1, DNAJB1, DNAJC9, DNMT1, DNPH1, DOK2, DPYSL2, DRAP1, DSN1, DTL, DTYMK, DUSP1, DUSP10, DUSP16, DUSP2, DUSP4, DUSP5, DUT, DYNC1I2, DYNC2I2, DYNLL1, DYNLRB1, E2F7, E2F8, EBP, ECT2, EDF1, EEF1A1, EEF1B2, EEF1D, EEF1G, EEF2, EFHD2, EIF1AX, EIF2AK2, EIF2S2, EIF3A, EIF3E, EIF3G, EIF3H, EIF3K, EIF4EBP2, EIF5A, ELK3, ELOB, EMB, EML4, EMP3, ENO1, ENTPD1, EPSTI1, ERH, ESCO2, ETFB, EVI2B, EVL, EXOSC8, EZH2, F5, FABP5, FAM111A, FAM111B, FANCI, FAS, FASLG, FAU, FBXO5, FCER1G, FCMR, FDFT1, FDPS, FEN1, FKBP1A, FKBP5, FLOT1, FLT3LG, FOS, FOSB, FOXM1, FOXO1, FOXP1, FOXP3, FTH1, FTL, FXYD5, FYB1, FYTTD1, G0S2, G3BP2, GABARAP, GADD45A, GADD45B, GADD45G, GALM, GALNT1, GAPDH, GATA3, GBP1, GBP2, GBP4, GBP5, GCC2, GCNT1, GGCT, GGH, GIMAP1, GIMAP4, GIMAP7, GINS2, GLCCI1, GLIPR2, GLO1, GLRX, GLRX5, GMFG, GMNN, GMPS, GNAI2, GNAS, GNG2, GNG5, GNLY, GNPTAB, GOLIM4, GPI, GPR171, GPR183, GPR65, GPSM3, GPX1, GSTK1, GSTO1, GSTP1, GTF3C6, GTSE1, GUSB, GZMA, GZMB, GZMH, GZMK, GZMM, H1-2, H1-3, H1-4, H1-5, H2AC11, H2AC12, H2AC14, H2AC17, H2AC20, H2AX, H2AZ1, H2AZ2, H4C3, HACD3, HADH, HAT1, HAUS1, HAVCR2, HCST, HDAC2, HDGF, HDIP1, HELLS, HERC5, HINT1, HIRIP3, HJURP, HLA-A, HLA-B, HLA-DMA, HLA-DPA1, HLA-DPB1, HLA-DQA1, HLA-DQA2, HLA-DQB1, HLA-DRA, HLA-DRB1, HLA-DRB5, HLA-E, HLA-F, HLTF, HMGA1, HMGB1, HMGB2, HMGB3, HMGCS1, HMGN1, HMGN2, HMGN3, HMGXB4, HMMR, HNRNPA1, HNRNPA2B1, HNRNPA3, HNRNPAB, HNRNPC, HNRNPD, HNRNPF, HNRNPH1, HNRNPM, HNRNPR, HNRNPU, HOPX, HP1BP3, HPRT1, HSP90AB1, HSP90B1, HSPA1A, HSPA5, HSPA8, HSPB1, HSPD1, HSPE1, ICA1, ICOS, ID2, ID3, IDH2, IDI1, IER2, IER3, IER3IP1, IER5, IFI16, IFI27, IFI27L2, IFI44L, IFI6, IFITM1, IFITM2, IFITM3, IFNG, IFT25, IGFLR1, IKZF1, IKZF2, IKZF3, IKZF4, IL10RA, IL1R1, IL1R2, IL21R, IL2RA, IL2RB, IL2RG, IL32, IL6ST, IL7R, ILF2, ILF3, INSIG1, IQGAP1, ISG15, ISG20, ITGA1, ITGAE, ITGAL, ITGB1, ITGB2, ITGB3BP, ITM2A, ITM2B, IVNS1ABP, JAK1, JAML, JPT1, JUN, JUNB, JUND, KDM5B, KDM6B, KDSR, KHDRBS1, KIF11, KIF14, KIF15, KIF18A, KIF20B, KIF21A, KIF22, KIF23, KIF2C, KIF4A, KIFC1, KIR2DL4, KLF2, KLF6, KLRB1, KLRC1, KLRC2, KLRC3, KLRD1, KLRF1, KMT2A, KMT5A, KNL1, KNTC1, KPNA2, KPNB1, KRAS, KRT13, KRT14, KRT15, KRT5, KRT6A, KRT81, KRT86, LAG3, LAIR2, LAP3, LAPTM5, LAT, LAT2, LAYN, LBH, LBR, LCK, LCN2, LCP1, LCP2, LDHA, LDHB, LEPROT, LEPROTL1, LGALS1, LGALS3, LIG1, LIMA1, LIME1, LIMS1, LITAF, LMNA, LMNB1, LMNB2, LMO4, LRR1, LSM2, LSM3, LSM4, LSM5, LSM7, LSP1, LTA, LTB, LUC7L3, LY6D, LY6E, LYST, LYZ, MACF1, MACROH2A1, MAD2L1, MAD2L2, MAF, MAFF, MAGEH1, MAGOHB, MALT1, MAP3K8, MAST4, MASTL, MATK, MAZ, MBD2, MBP, MCL1, MCM10, MCM2, MCM3, MCM4, MCM5, MCM6, MCM7, MEF2A, METRNL, MGAT4A, MICOS10, MIF, MIS18BP1, MKI67, MNAT1, MND1, MPG, MPHOSPH8, MRFAP1, MRPL12, MRPL23, MRPL33, MRPL51, MRPS6, MSH2, MSH6, MSN, MT-ATP6, MT-ATP8, MT-CO1, MT-CO2, MT-CO3, MT-CYB, MT-ND1, MT-ND2, MT-ND3, MT-ND4, MT-ND4L, MT-ND5, MT2A, MTHFD1, MTHFD2, MX1, MXD1, MXD4, MYBL2, MYL12A, MYL6, MZT1, MZT2A, MZT2B, N4BP2L2, NAA38, NABP1, NABP2, NAMPT, NAP1L1, NAP1L4, NASP, NCAM1, NCAPD2, NCAPD3, NCAPG, NCAPG2, NCAPH, NCAPH2, NCOA3, NCOR2, NDC80, NDFIP1, NDUFA1, NDUFA11, NDUFA12, NDUFA13, NDUFA6, NDUFB1, NDUFB11, NDUFB2, NDUFB3, NDUFB4, NDUFC1, NDUFS5, NDUFS6, NDUFS8, NDUFV2, NEDD9, NENF, NFATC2IP, NFE2L2, NFKB1, NFKBIA, NFKBIZ, NHP2, NICOL1, NINJ1, NKG7, NKTR, NME1, NONO, NOP10, NOP53, NOP56, NPM1, NR3C1, NR4A1, NR4A2, NSD2, NSMCE1, NT5C, NUCB2, NUCKS1, NUCLEOLIN, NUDC, NUDT1, NUDT21, NUF2, NUP107, NUP58, NUSAP1, OASL, ORC6, OST4, OSTF1, OTUD5, OTULIN, P4HB, PA2G4, PABPC1, PACS1, PAG1, PAICS, PAK2, PARK7, PARP1, PARP14, PBK, PBXIP1, PCBP1, PCBP2, PCID2, PCLAF, PCM1, PCNA, PCNT, PDCD1, PDCD4, PDCD5, PDE4D, PDIA6, PET100, PFDN5, PFN1, PGAM1, PGK1, PHACTR2, PHF11, PHF19, PHLDA1, PHPT1, PHTF2, PHYKPL, PIK3IP1, PIK3R1, PIM2, PIM3, PIP4K2A, PKM, PKMYT1, PLAAT4, PLAC8, PLEKHA2, PLEKHO1, PLSCR1, PMAIP1, PMVK, PNN, PNRC1, POLD2, POLD3, POLE3, POLQ, POLR2L, POLR3K, POMP, POU2F2, PPA1, PPDPF, PPIA, PPIB, PPIH, PPM1G, PPP1CA, PPP1R10, PPP1R14B, PPP1R15A, PPP3CA, PRC1, PRDM1, PRDX1, PRDX2, PRDX3, PRDX5, PRDX6, PRELID1, PREX1, PRF1, PRIM1, PRKACB, PRKDC, PRKX, PRMT9, PRNP, PRR11, PSAP, PSIP1, PSMA2, PSMA3, PSMA4, PSMA6, PSMA7, PSMB1, PSMB2, PSMB3, PSMB8, PSMB9, PSMC3, PSMC5, PSMD1, PSMD14, PSMD7, PSMD8, PSME1, PSME2, PSMG2, PTBP1, PTGER4, PTGES3, PTMA, PTMS, PTP4A1, PTPN1, PTPN12, PTPN22, PTPN4, PTPRA, PTPRC, PTPRCAP, PTTG1, RAB10, RAB11FIP1, RAB27A, RAB3GAP1, RAB8B, RABAC1, RAC1, RAC2, RACGAP1, RACK1, RAD21, RAD23A, RAD51AP1, RALY, RAN, RANBP1, RANBP2, RAP1A, RAPGEF6, RASGEF1B, RASGRP1, RBBP4, RBBP7, RBBP8, RBL1, RBM17, RBM8A, RBMS1, RBPJ, RBX1, RCC2, RDX, RECQL, REL, RESF1, RFC1, RFC2, RFC3, RFC4, RFWD3, RGCC, RGS1, RGS10, RGS16, RGS2, RHEB, RHOA, RHOC, RHOG, RIN3, RIPOR2, RMI1, RNASEH2A, RNASEH2B, RNASEH2C, RNASET2, RNF125, RNF181, RNF19A, RNF213, RNPS1, ROMO1, RORA, RPA1, RPA2, RPA3, RPL10, RPL10A, RPL11, RPL12, RPL13, RPL13A, RPL14, RPL15, RPL17, RPL18, RPL18A, RPL19, RPL22, RPL22L1, RPL23, RPL23A, RPL24, RPL26, RPL27, RPL27A, RPL28, RPL29, RPL3, RPL30, RPL31, RPL32, RPL34, RPL35A, RPL36, RPL36A, RPL36AL, RPL37, RPL37A, RPL38, RPL39, RPL4, RPL41, RPL5, RPL6, RPL7, RPL7A, RPL8, RPL9, RPLP0, RPLP1, RPLP2, RPS10, RPS11, RPS12, RPS13, RPS14, RPS15, RPS15A, RPS16, RPS17, RPS18, RPS19, RPS2, RPS20, RPS21, RPS23, RPS25, RPS26, RPS27, RPS27A, RPS27L, RPS28, RPS29, RPS3, RPS3A, RPS4X, RPS5, RPS6, RPS6KA3, RPS7, RPS8, RPS9, RPSA, RRM1, RRM2, RTF1, RTKN2, RUNX3, RYBP, S100A10, S100A11, S100A2, S100A4, S100A6, S100A8, S100A9, SAC3D1, SACM1L, SAE1, SAMD3, SAMD9L, SAMSN1, SAR1A, SARAF, SARNP, SASS6, SAT1, SATB1, SBDS, SCAND1, SDF4, SEC11A, SEC11C, SEC14L1, SEC61B, SEC61G, SELENOK, SELL, SEMA4D, SERBP1, SERF2, SERP1, SERPINB9, SET, SETX, SF3B2, SF3B5, SFPQ, SFT2D1, SGO1, SGO2, SH2D1A, SH2D1B, SH2D2A, SH3BGRL, SH3BGRL3, SH3KBP1, SHCBP1, SHMT2, SIRPG, SIVA1, SKA2, SKAP2, SLA, SLA2, SLAMF1, SLAMF7, SLBP, SLC16A3, SLC1A5, SLC25A3, SLC25A5, SLC2A3, SLC39A10, SLC5A3, SLFN13, SLPI, SMAP2, SMC1A, SMC2, SMC3, SMC4, SMC6, SMS, SNRNP25, SNRPA, SNRPA1, SNRPB, SNRPB2, SNRPC, SNRPD1, SNRPD3, SNRPE, SNRPF, SNRPG, SNU13, SNX10, SNX9, SOCS3, SOD1, SOD2, SOX4, SP100, SP140, SPATS2L, SPC25, SPCS1, SPDL1, SPEN, SPOCK2, SPRR2A, SPRR3, SPRY1, SPTY2D1, SQLE, SQSTM1, SRGAP3, SRGN, SRP14, SRP9, SRSF10, SRSF2, SRSF3, SRSF4, SRSF7, SRSF9, SSRP1, STAM, STARD3NL, STARD4, STIL, STING1, STK17A, STK17B, STMN1, STMP1, STOM, SUB1, SUMO2, SUMO3, SUPT16H, SUZ12, SYNCRIP, SYNE2, SYNGR1, SYNGR2, SYTL3, TAB2, TACC3, TAF15, TAGLN2, TALDO1, TANK, TAP1, TBC1D4, TBL1XR1, TC2N, TCEA1, TCF19, TCF7, TCIRG1, TENT5C, TES, TESC, TEX30, TFDP1, TFRC, TGFB1, THEMIS, THRAP3, TIGIT, TIMP1, TIPARP, TIPIN, TK1, TKT, TLK1, TLN1, TMEM106C, TMEM109, TMEM123, TMEM14C, TMEM154, TMEM258, TMIGD2, TMPO, TMSB10, TMSB4X, TMX1, TNFAIP3, TNFAIP8, TNFRSF18, TNFRSF1B, TNFRSF25, TNFRSF4, TNFRSF9, TNFSF10, TNFSF8, TNIP1, TNIP2, TNIP3, TOB1, TOMM5, TOP1, TOP2A, TOPBP1, TOX, TP53INP1, TPI1, TPM3, TPM4, TPP1, TPT1, TPX2, TRAF1, TRAF3, TRAT1, TRIM22, TRIM28, TSC22D3, TSPO, TTF2, TTK, TUBA1B, TUBA1C, TUBA4A, TUBB, TUBB4B, TXK, TXN, TXNDC17, TXNIP, TYMP, TYMS, TYROBP, U2AF1, UBA2, UBA52, UBB, UBC, UBE2A, UBE2B, UBE2C, UBE2D2, UBE2F, UBE2I, UBE2L3, UBE2L6, UBE2S, UBE2T, UBL5, UCP2, UGP2, UHRF1, UQCC2, UQCR11, UQCRH, UQCRQ, USP1, USP37, UTRN, VAMP8, VDAC1, VDAC3, VIM, VRK1, WBP11, WDHD1, WDR1, WDR76, WDR83OS, WEE1, WFDC2, WNK1, XAF1, XBP1, XCL1, XCL2, XPO1, XRCC5, XRCC6, XRN1, YBX1, YEATS4, YPEL5, YWHAE, YWHAH, YWHAQ, ZBTB38, ZC3H12D, ZC3H7A, ZEB2, ZFP36, ZFP36L2, ZFP91, ZMIZ1, ZNF292, ZNF331, ZNF683, ZNF706, ZNRF1, ZWILCH, ZWINT, ZYX
